Source: Rummagene, which extracts columns of genes from supplementary tables. Genes are given as human symbols even where the study used another organism, and not in the table's order.

Genes (10): TNC, RUNX2, DCXR, MMP9, GAPDH, MMP8, MMP13, SCX, BGLAP, MMP2
Column: v1.xml-Table1-Gene

Paper: PMC3951997
